Paper: PMC6771106 (part 1 of 2)
Source: Rummagene, which extracts columns of genes from supplementary tables. Genes are given as human symbols even where the study used another organism, and not in the table's order.

Column: 13104_2019_4671_MOESM6_ESM.xlsx-miRecords-Target_gene_name
Caption: human RPE cells were predicted from the 15 highly differentially expressed miRNAs using algorithms: 2**6**  Additional file 6. List of validated miRNA targets from miRecords and miRTarBase databases
Genes (25): EZH2, DDX6, ATXN1, TAF6L, SP1, PPARG, ABCA1, DNMT3A, DNMT3B, TET1, PIK3R1, PTGS2, CSF1, MMP2, MCL1, ATM, HDAC4, CDK6, BACE1, CDC42, MMP13, PLK1, CYP1B1, ST14, PRKDC

Column: 13104_2019_4671_MOESM6_ESM.xlsx-mirTarBase-Target_Gene
Caption: human RPE cells were predicted from the 15 highly differentially expressed miRNAs using algorithms: 2**6**  Additional file 6. List of validated miRNA targets from miRecords and miRTarBase databases
Genes (9): PTEN, ATM, TRAF3, MDM2, TSC1, REV3L, SLC45A3, PRKDC, KAT2B

Column: 13104_2019_4671_MOESM7_ESM.xlsx-input_DE_gene_list-Gene_Name
Caption: from the 15 highly differentially expressed miRNAs using algorithms: 2629 targets by Diana microT; 1**7**  Additional file 7. List of differentially-expressed genes in human RPE cells at 24 h following infection with EBOV or mock-infection
Genes (913): NME5, IL1RAP, MYLIP, FSCN1, PRR29, KCNMB4, IARS1, QPRT, ARSI, PIK3R3, ARHGAP26, SGIP1, PDE1A, KLHL4, SLC26A6, HSPA6, HLF, AR, DOK7, ALDH1A2, SLC25A27, RORC, ACACB, FCMR, MVD, BEND5, EIF4EBP1, CAV1, TMEM45A, GJC1, MAN1A1, H2AC25, TFB1M, PKD1L2, APOL1, RAB20, ERLN, OPRK1, SAMD9, PRSS53, ERBB4, ETV5, HSD17B2, STK40, FOXS1, TRIM25, TSPYL4, STX1A, RAG2, ACER2, LMOD1, SCTR, EIF2AK3, PUS7, AAK1, ADORA2B, ITGA10, C14orf93, PCDHB2, AFAP1L2, HSP90AA1, PDZRN3, CRB3, ASB9, GBGT1, SHANK3, CCDC141, TESK2, IRAK2, SLFN5, RNF19B, MICAL2, CNTN6, DYNLL1, PFKFB3, ETV4, PRKAR2B, NHEJ1, SLC4A4, CHAC1, MTUS2, SLC9A1, ZNF214, ARSJ, PRKCE, CMYA5, ERO1A, SSPN, SLC7A8, ISG20, SP140, MITF, TNFRSF10A, ONECUT2, LBH, COL9A2, SORBS2, MYBPHL, ZBTB10, DCDC1, SERTAD2, MAMLD1, ZNF488, CMPK2, FICD, PRELP, B3GNT3, ZFAND2A, IVNS1ABP, HPX, GRB7, CTH, ENO2, ADAM20, FOSB, RGS7BP, ADORA1, EEPD1, GLIS1, LRRC8C, ALOX5AP, RORA, EFR3B, IL12RB2, TIMP3, SLC2A9, PLAGL1, TRAF5, NUAK2, PHLDA1, PPP2R2B, STARD4, ADM2, ARRDC3, ELF3, SAMD4A, GRIN2B, TUBB4A, ISM2, CA1, MFHAS1, SLC36A1, ZNF732, DDX41, PIAS2, LGALSL, HS3ST3B1, FGFR1, PPP2R5B, WIPF3, CCL2, GALM, CD274, STX11, DHRS13, CLDN20, KCNH3, SLC4A5, MXD1, DOCK4, TENM3, SLC2A12, PCK2, TM4SF20, SOX4, PTGIS, ANXA8L1, IQGAP2, F12, STON2, MST1R, USP2, NFKBIE, HS3ST3A1, ADAM8, C11orf71, E2F7, RAB17, BST2, DUSP19, ADGRL3, GRM1, ADPRHL1, PWWP2B, CNIH3, CALHM5, POFUT4, RAB26, KLF6, TRAM1L1, ARNT2, HELZ2, PSCA, SLC7A11, KCNG1, SPMIP6, CDCP1, TMEM139, OAS1, BAHCC1, UPB1, KMO, MIMS1, BMF, TKT, ISG15, ARK2C, FSHR, CEP19, PDCD1LG2, CDH6, SP110, BBS12, MGAT5B, EEF1AKMT3, TRIM9, IL4R, CAT, UNC13D, EGR1, TMEM119, SLC20A1, RNF122, ZNRF3, C10orf90, STON1, MFAP4, RAB7B, ADCY1, JMJD6, FMNL3, PTPRZ1, DOK5, ADAMTS1, HSPA4L, RNF128, TMT1A, NDRG1, LRIG3, RIDA, CEP162, TMEM164, TXNIP, TP63, KRT13, SYNE3, ABCA1, RIOX2, GOLGA7B, IL1A, EPYC, DRGX, GPR157, GPHA2, CRB2, BEND3, TRIM29, DACH1, ZNF618, PPAN, PDGFRB, FAM78A, ARHGEF2, SAMD11, PRKCH, COXFA4L2, SLCO4A1, UAP1L1, SLC1A4, MAP1A, CYP1A1, RASSF1, CAVIN4, SCN2A, KCNK2, PCDH7, SMIM10L2B, MNMIP1, CDO1, SLC4A8, TAF13, FAT4, PHEX, ABCC9, MMRN2, DYNC1I1, ST6GALNAC5, ANXA8, DDIT3, CYP27B1, SPAG8, MYL1, TRIB2, TRPC7, PLXDC2, PLSCR1, GPR146, ANKZF1, MAFG, ANOS1, ST6GAL2, CACNA1D, KCNQ3, ZFP14, KDM7A, ASNS, TMEM232, SPRY1, MAPK13, ID2, SLCO1A2, SPOCK2, LSMEM1, ARHGEF3, CASP6, VEGFA, KIF21B, TMEFF2, SLC23A3, SFMBT2, MPPE1, TPRN, PTPDC1, GSTM2, TM4SF4, ST8SIA5, NXNL2, FCHO1, SPNS2, KCNE5, NRG2, FAM219A, ADCYAP1, SLC47A1, UPK3B, TGFB3, DUSP5, TMEM37, GOLGA8A, PDE5A, CYP24A1, SPTBN5, FPGT-TNNI3K, XKR3, JPH2, BRINP1, LRRC1, PDK4, SULT1B1, SPRED3, AOPEP, TARS1, LANCL3, MSANTD1, CDC42BPG, SYT7, ATP1B1, KLHL31, ANGPTL4, PAG1, SLC6A15, TMEM117, TYR, N4BP3, PACSIN1, CDH18, BCL11B, HYI, EPSTI1, C19orf18, STAT5A, RXFP4, BMP4, LYAR, BTN3A3, MSX1, SLC45A2, NFIL3, METRN, DAB2, AEN, SLC22A13, CRISPLD1, PABPC4L, METTL1, SH2D5, TRIM36, PIGA, CGAS, VWC2L, ZNF223, EPB41L4A, ZFP92, LRRK1, INSIG2, MVK, GLCCI1, PBX1, FBXO48, CRELD2, LRRK2, SHC3, THBS2, ADAM32, PALM2AKAP2, IFITM1, SLC22A14, NCR3LG1, SRGAP1, SESN3, RAPSN, RIBC1, TNFAIP2, IL32, IL11, RASL11B, GPT2, C9orf50, SELENBP1, MAP3K5, SLC29A3, TSPAN15, TSPAN13, IGFBP5, MARCKS, ZFP36L2, NOG, OSGIN1, OR51E2, STRIP2, EDN2, SLC60A1, PCDH9, PSAT1, VMAC, KBTBD8, GJB7, NDRG2, LMNTD2, S1PR5, CES3, SCIMP, CXXC5, AKAP6, SYT17, LGR4, LRRN4CL, ERVMER34-1, ANO7, SMOX, SPMIP3, BFSP1, DNHD1, GCH1, VSIG1, KDR, WNT2B, RASSF2, MFRP, APCDD1, DNAI7, PNMA2, SLC35F3, MFF, RAX, FZD4, PTPN6, PDGFD, BCO2, YARS1, HERPUD1, TCAF2, PFKFB4, KIFC3, MAGEE1, NOCT, PKD1L1, MDGA1, S100A4, TRIM58, PLPP3, RAB39B, TLR1, HERC5, TBC1D2, IFIT2, TRAF1, MTHFR, C16orf89, TGM1, OASL, CLDND2, CCNB3, ZNF697, KCNJ2, GALNT5, FMNL1, EFNA3, SMAD6, TMEM233, LIPH, HILPDA, SH3PXD2A, NR2F1, MMP15, DGKE, ZNF491, GUCY1B1, ATOH8, SLC25A33, GPR39, TMTC1, DUSP6, ABCB6, TMEM74B, INSIG1, ATF3, IQUB, FAXDC2, ETS1, FRMD4B, ZMYND10, TGFA, CDKN1B, C2orf92, SELENOP, ASGR1, MT1X, SLITRK5, HS6ST1, FGF18, SLC39A14, MAOB, SESN2, NAMPT, RAPH1, PIK3IP1, UAP1, OAS3, OLFML1, ANK3, IFRD1, HK2, BEX2, IL6R, CXCL3, MLXIP, RP1, LIPG, HMGCS1, PPP1R15A, OSMR, LDLRAD4, MAP7D2, KCNMB2, ACKR3, NWD1, ANGPTL7, MESP1, SOWAHC, CHDH, HYPK, TRIB3, BHLHE40, GTPBP2, GSX2, RDH11, TLCD3A, CHI3L1, PIP5K1B, CRYBG3, PCDH1, BACH2, IFI44L, LRRC7, ARHGAP31, SLC2A3, ARID5A, FEM1C, TSPAN10, MSS51, SLC7A5, MARK1, ABLIM3, IFI44, ARL4D, LCTL, ENPP2, IFI6, SLCO4C1, CRISPLD2, SLC9A9, AFAP1L1, CLDN1, ALDH3B1, RNF152, DUSP4, HMCN1, HES1, FLRT3, CRHBP, HSPH1, MKNK2, CYP1B1, BMP6, KCTD8, IFIT3, SPRY4, PALMD, CDKL4, LRRN1, EPHB1, TIAM1, ITGB3, PPL, HSPA9, QRICH2, TUBGCP5, MANF, RNF24, BDKRB1, RAB6B, CBARP, SFRP4, MAFF, PRPS1, WHRN, OTX2, DEPP1, CFAP53, CSRNP3, NRCAM, IQCN, XBP1, FSCB, SCX, TACR2, PRAP1, RAP1GAP, COLQ, CAMK4, SYNPO, GDF15, FLACC1, DHFR2, DIO2, DIRAS3, ADAM28, POLR2A, LONP1, ANKUB1, CAPS, EXOSC6, RND3, ALDH1A3, ERRFI1, USP18, P2RY11, FAM184B, MAF, STOX1, GBP2, SAMD15, AKR1C3, ACTN2, NR2E3, NOX4, CDYL2, KCTD4, CFAP96, GASK1B, SDF2L1, SPACDR, LONRF3, COL13A1, OAS2, DNAH7, ERFE, SEMA4A, MX1, PPFIA4, LNPK, SNAP91, MYO7A, LUZP2, CEBPG, GRIN2C, NLRP1, TAF4B, NUDT7, IL20RB, SLC10A5, CELSR3, PDE4D, DNAH6, ZBTB21, PLEKHA8, GTF2A1, IL7R, EFCAB12, FGF9, OTUD3, MTHFD1L, SHF, RPRM, AARS1, IPMK, FHL1, BAMBI, ARRDC5, EMP2, CERKL, TMEM151A, MIX23, PAPPA2, TNFAIP3, TBC1D20, IL21R, ARMH4, PEX39, KRT86, UNC5D, KCNQ4, DYRK3, CXCR4, DOK3, PLCL1, GRIK1, UPP2, RELB, DKK1, NIM1K, SPEF2, ARL9, PANK3, FHDC1, TCAP, H2BC26, CNR1, CCDC85A, CCDC148, WFS1, KSR1, CAMK1G, GLI1, IFIT1, SPRED1, FOXD1, UCN2, AK4, B3GNT5, C2orf72, FZD2, ITGB6, FRAT1, TOX, FRMD3, MAP1LC3B, OGDHL, GPRIN2, TICRR, RELT, NPIPB15, ZNF667, HBEGF, CROT, PBLD, ZNF778, HKDC1, NMNAT3, KRT7, IDI1, NCKIPSD, P4HA2, PCDH17, NBPF20, GRHL1, TMEM236, PRSS23, ANKRD45, ABAT, ZNF233, SACK1G, NAALAD2, SMPD3, RIMKLA, HR, ALPK3, SOWAHD, GLYCTK, JUND, KCTD12, GLS, C16orf86, CSDC2, RNF13, HEG1, SYTL2, CXCL14, SPRED2, SLC22A1, CCDC190, GJA1, PIANP, PTPRN, HOMER1, SYTL5, TFR2, CHSY1, PADI2, SLITRK4, WARS1, CFI, GNRH1, GATA5, FOXQ1, TMEM81, NHERF1, TMSB4Y, HEY1, LDLR, NR6A1, FAM241A, BTBD8, CTRB2, TLE4, DTX4, KIAA1614, CRYBG2, ZNF26, RGS9, ALDH3A2, PRICKLE2, RIGI, DSCC1, ERICH5, ID3, SPNS3, DBP, DUSP1, USP36, MDH1B, BIRC3, CASTOR2, GAS1, RAPGEF4, DSC1, SQLE, SPHK1, MMAA, CBLN2, CARF, FPGT, PLPP6, PINLYP, CXCL8, SLC25A32, SNTB1, MOCOS, RRP15, TRPM3, CREB5, ARHGAP24, KCNJ14, TM4SF1, ZNF467, KLF4, HRK, XPOT, MAP2K6, EPHA3, KIAA1549L, HSD11B2, HSPA5, PLEKHH2, LURAP1L, ERO1B, BTD, MGLL, USP31, PCDH18, SULT1A2, TMEM130, ARID3A, SYT2, ARID5B, MEF2C, BTN3A2, BDH2, NREP, CNNM1, ENDOD1, SPATA12, NID2, IL1RN, TNFRSF9, KCNB1, ID4, AK1, VWA5A, NPR3, LANCL2, UNC5B, SULT4A1, ARL14, NR4A1, HSPB2, CHORDC1, FOSL1, C17orf67, VSTM2L, ZNF470, PTGDS

Column: 13104_2019_Article_4671.nxml--Protein-coding_genes
Caption: human RPE cells were predicted from the 15 highly differentially expressed miRNAs using algorithms: **2**  List of highly-connected protein-coding genes (16 most connected) and miRNAs (all connected in EBOV-infected human RPE cells)LRRK2MAPK13MAPK7PRKCEPRKCHSGK494RND3DIRAS3RASD2RASL11BPDGFRBARHGEF3IQGAP2ARL14ARL4A
Genes (15): RASD2, MAPK13, RND3, ARL14, DIRAS3, MAPK7, PRKCE, ARHGEF3, ARL4A, RSKR, LRRK2, IQGAP2, RASL11B, PRKCH, PDGFRB

Column: 13104_2019_4671_MOESM9_ESM.xlsx-Cluepedia_network-SOURCE_SYMBOL_NAME
Caption: human RPE cells were predicted from the 15 highly differentially expressed miRNAs using algorithms: 262**9**  Additional file 9. Results of network construction based around differentially expressed miRNAs in EBOV- versus mock-infected human RPE cells
Genes (265): PCDH7, H3C13, ADCY1, JUP, GLI1, TIGD2, MXD1, CHI3L1, ANKRD45, LRRK2, IL6R, NUAK2, TMEM86A, BACH2, ITGB6, MITF, GNRH1, FAXDC2, KDR, CXCL8, RORA, PCDHA12, PCDHB2, DIO2, NPR3, KCNMB4, MAPK13, NUP58, PRKCE, SESN3, DOCK4, CRISPLD1, IGFBP5, BMP6, SAMD4A, SLITRK5, IRAK2, IL1RN, GTPBP2, NAMPT, MEF2C, RASL11B, LRRC1, IRF1, POLR2A, FOSB, RSKR, SGIP1, VEGFA, ERBB4, FEM1C, FOXQ1, SLC39A14, ARL4A, SSH3, DUSP6, TGFA, HSPA6, RELB, DYRK3, CAPS, HRK, CXCL3, KSR1, ANGPTL4, ZFP14, PDK4, DUSP1, ZSWIM5, PPP1R15A, CAMK4, SLC25A27, FOSL1, TRIB2, ARL9, ADGRL2, WNT2B, CSRNP3, MFF, KBTBD8, ALDH1A2, SOX4, MEGF9, BMF, KLF4, VCAN, BIRC3, TRAF1, CHSY1, GLCCI1, ARRDC3, RND3, GJA1, CALHM5, SPRY2, STAT1, MLXIP, SPRY4, ENDOD1, SLC4A4, GRHL1, ID4, ID2, HBEGF, ACACB, ETS1, SYT11, PCDHB15, CACNA1D, DUSP19, GOLGA8A, PDGFRB, GLS, CDKN1B, GNB3, IL1RAP, PIK3R3, FLRT3, MAN1A1, GDF15, XBP1, SRGAP1, HMCN1, IL32, RAX, JUND, ARID5B, SOWAHC, ADAMTS1, LRRK1, PDGFD, ARL4D, BMP4, FGF9, HERC5, CYP1A1, CXXC5, RAB39B, ANK3, HOMER1, TRIM25, DSC1, RASD2, CDH18, CLDN1, CBL, KLHL31, KLF6, HSPA9, SFRP4, HSPA4L, UBASH3B, MAPK7, GUCY1B1, HSPH1, GRM1, SLC7A5, ZNF214, CAT, TNFRSF10A, PRKCH, GTF2A1, DIRAS3, ARL14, SMAD6, IL4R, ASB9, ABCA1, DTX4, SCTR, ARID3A, MEIS1, NREP, ISG15, PLXDC2, TGFB3, CDH6, CREB5, TIAM1, RGS7BP, EFNA3, CAMK1G, FGF18, LGR4, OAS3, FZD2, LZTS3, PTPRN, MAP3K5, PIAS2, NIM1K, HSPA5, CROT, ATF3, RAPH1, PBX1, ETV4, PRKAR2B, SMPD3, CCL2, IQGAP2, ADCYAP1, OASL, SLITRK4, PIK3C2B, SLC7A11, PHEX, BAHCC1, ST6GAL2, PAG1, NFKBIE, STAT5A, ZBTB10, SLC25A32, HLF, DUSP4, PPP2R5B, CNR1, AR, PTPDC1, PCDH9, ACKR3, HSP90AA1, ENPP2, TXNIP, STRIP2, SH3PXD2A, DYNLL1, TMTC1, MAP3K9, NOX4, ONECUT2, PCMTD2, TEC, PACSIN1, FAM241A, NR6A1, HMGCS1, MAP1LC3B, BAMBI, KLHL23, TNFAIP3, LDLR, IL11, TRIB3, IL1A, KCNB1, OR51E2, PLPP3, SHC3, KIAA1549L, EPHA3, DUSP5, EGR1, XPOT, CAV1, BCL11B, TENT4A, ARHGEF3, TRAF5, FRMD4B, IL12RB2, CXCL14, ITGA10, MMP15

Column: 13104_2019_4671_MOESM9_ESM.xlsx-Cluepedia_network-TARGET_SYMBOL_NAME
Genes (195): STAT1, PRKCE, FOXS1, PTPDC1, TRIB3, CASP6, PRKAR2B, SPRY4, RIGI, IL1RAP, CRB2, DDIT3, SLC26A6, OAS1, IL1A, ZFP92, PTPN6, ARL4D, TBC1D2, MAOB, OAS2, ARL4A, SPRY2, FOSB, ARHGEF3, ZNF467, IL12RB2, PCDH17, ERBB4, KLF6, DUSP4, FGFR1, SFRP4, NOX4, SLC45A2, STK40, MYO7A, PIP5K1B, BIRC3, ZNF26, PBX1, ACACB, CXCR4, FAT4, MITF, SOWAHC, CAPS, PARD6B, WNT2B, MARK1, ATF3, BMP4, CCL2, EXOSC6, KCNMB2, ARL9, RND3, FGF18, IL6R, AFDN, HSPA5, BST2, CACNA1D, AR, HSP90AA1, ZNF470, ADCYAP1, RASL11B, FOSL1, ITGB3, TIMP3, PDGFD, CXCL8, MAP2K6, ZNF233, ISG15, RASD2, ANGPTL4, EGR1, IL11, IL7R, JUP, H3C13, DNAJC22, MAP3K9, PDGFRB, IL21R, PCDH18, CAV1, EPHB1, RAPGEF4, IQGAP2, ADCY1, CDH4, ZNF732, DUSP1, MEF2C, KDR, TGFA, OSMR, FGF9, GATA5, IL20RB, CBL, ALOX5AP, MSX1, PCDHA12, MARCKS, ZNF584, ASB9, VEGFA, IL1RN, IRAK2, TEC, PIAS2, EIF4EBP1, DUSP5, SSH3, DUSP19, ZNF778, CAMK2A, MAPK7, NRG2, TLR1, ZNF697, KLF4, ZNF491, SHC3, HEY1, TESK2, EPHA3, NR2F1, GLIS1, MAP3K5, OTX2, HSPA6, GNB3, TNFRSF9, DUSP6, GLS, BCL11B, GTF2A1, PLAGL1, BAMBI, CREB5, IRF1, ZBTB21, ETV4, MAPK13, FZD4, DYRK3, STAT5A, PBX3, GNRH1, SH3PXD2A, EFNA3, PIK3C2B, DKK1, PPP2R2B, DEPP1, PIK3R3, FPGT-TNNI3K, PCDH9, ZNF223, THBS2, IFIT3, SMAD6, PTPRZ1, TBX3, PRKCH, ANKRD45, ZBTB10, RSKR, JUND, CA1, FEM1C, LRRK1, CNR1, NIM1K, ARL14, NOG, CAMK4, HELZ2, TXNIP, PTPRN, FSHR, ASB14, ETS1, SPRY1, DIRAS3, DOK5, LRRK2, HSPH1, HES1, SPHK1

Column: 13104_2019_4671_MOESM9_ESM.xlsx-Cluepedia_interactions-Node
Genes (227): MAP3K5, FAT4, RND3, HBEGF, SPRY1, PTPRN, ZNF697, PTPN6, KDR, FGF18, ZBTB21, JUND, IL1A, BMP6, PPP2R5B, NR2F1, MARK1, OASL, PCDH17, IL1RAP, PRKCE, ZNF778, CAMK4, PRKCH, SFRP4, MEF2C, IL12RB2, HSPH1, CHI3L1, ZNF470, SH3PXD2A, CNR1, ARL4D, IL21R, NAMPT, DKK1, RSKR, SHC3, IL4R, BAMBI, ISG15, FOSB, MMP15, CAV1, IL11, MLXIP, RAPGEF4, FGFR1, OTX2, ETS1, ONECUT2, TRAF5, FZD2, RASL11B, DNAJC22, GLIS1, CAMK2A, BIRC3, PIP5K1B, BCL11B, EXOSC6, GNRH1, TNFRSF9, CDH6, TIMP3, ARL14, IL6R, ANK3, GUCY1B1, IQGAP2, PLAGL1, DIRAS3, ANKRD45, ZNF467, ARL4A, IL7R, CACNA1D, KCNB1, FPGT-TNNI3K, PDGFRB, PBX3, ZNF214, IGFBP5, ARHGEF3, TBX3, ERBB4, ZBTB10, IRAK2, PTPRZ1, RIGI, HSPA9, PBX1, GDF15, AFDN, ENPP2, PRKAR2B, FEM1C, AR, CCL2, IRF1, NRG2, PCDHB2, OSMR, PIAS2, ADCY1, TRIM25, ZNF732, KCNMB4, KCNMB2, HELZ2, PCDH9, ASB9, SOWAHC, TESK2, CXCR4, PARD6B, DUSP5, ITGB6, DUSP1, IL1RN, STK40, HEY1, TGFB3, ACACB, ITGB3, EIF4EBP1, DUSP6, CREB5, KLF4, NFKBIE, MSX1, TLR1, SSH3, NOG, PIK3C2B, ANGPTL4, OAS2, HSPA5, MAOB, VEGFA, ZNF491, PIK3R3, CDH18, NPR3, WNT2B, RASD2, IL20RB, STAT1, CASP6, PPP2R2B, HSP90AA1, NOX4, SPRY2, CBL, DEPP1, TGFA, FOXQ1, MAPK13, XBP1, DDIT3, JUP, FOSL1, MEIS1, HSPA6, ZNF26, BMP4, PDGFD, OAS1, LRRK2, ITGA10, MAP3K9, GNB3, FGF9, ZNF233, MITF, ASB14, PCDH18, GLI1, CAPS, CXCL8, STAT5A, DUSP19, CAMK1G, TEC, CDH4, SPRY4, ETV4, FOXS1, HERC5, EFNA3, ZNF584, SOX4, ARL9, HSPA4L, KLF6, ZFP14, TRIB3, OAS3, CRB2, EPHB1, NIM1K, DUSP4, THBS2, PCDHA12, ZNF223, ADCYAP1, MAP2K6, DSC1, GRM1, FZD4, HES1, TRIB2, EPHA3, MAPK7, EGR1, CXCL14, CA1, LRRK1, ATF3, MARCKS, ZFP92, CXCL3, PCDHB15, GJA1, TBC1D2, PTPDC1, TXNIP

Column: 13104_2019_4671_MOESM9_ESM.xlsx-Cluepedia_interactions-edge
Genes (327): NRG2, ID2, PPP1R15A, ZNF214, BST2, IL4R, BMF, GATA5, BMP4, ITGA10, ADCYAP1, CSRNP3, IRF1, DUSP5, BAHCC1, CAV1, FLRT3, IL6R, ZFP14, RORA, PRKAR2B, FAM241A, RND3, FGF9, SLC4A4, ITGB6, BMP6, SLC39A14, CDH18, KLF6, CAMK1G, TENT4A, XPOT, EPHA3, ST6GAL2, HOMER1, PTPRZ1, PCDH7, BCL11B, PPP2R2B, SSH3, MMP15, CAT, PTPDC1, DUSP1, CDH4, CAMK2A, TEC, BAMBI, EGR1, MAP1LC3B, NOG, RGS7BP, SLC25A32, ZNF470, ARL4A, ALOX5AP, FGFR1, CNR1, DTX4, FPGT-TNNI3K, PBX1, IL11, CREB5, SLC45A2, KLHL23, PCDH18, ENDOD1, TIMP3, PTPRN, EFNA3, LGR4, NREP, GUCY1B1, KSR1, HMGCS1, ETS1, ZNF223, KIAA1549L, NOX4, SLITRK5, FSHR, DUSP19, CALHM5, SLC26A6, FZD4, ADCY1, CRB2, THBS2, ERBB4, PIK3R3, MXD1, GTF2A1, ARID3A, RAPH1, PRKCH, BACH2, ZNF697, RELB, ZNF778, NFKBIE, VCAN, HRK, CXCL14, ZSWIM5, ZNF732, MAPK13, HSPH1, MITF, JUND, PTPN6, SGIP1, TXNIP, TBC1D2, XBP1, RAX, TRAF5, PIK3C2B, PCDH9, PPP2R5B, RAB39B, POLR2A, HELZ2, ID4, PAG1, PCDHA12, OR51E2, MARK1, MARCKS, RIGI, IL20RB, SMPD3, GLIS1, CXCR4, CDKN1B, TRIB3, PLXDC2, GNB3, ANGPTL4, ARL14, STK40, CAMK4, SLC25A27, PARD6B, MEGF9, UBASH3B, IL21R, GRHL1, PDGFD, ADGRL2, PIAS2, ZBTB10, EPHB1, CASP6, TIAM1, TRIB2, TRAF1, TMTC1, MYO7A, TNFAIP3, ZNF467, RAPGEF4, STRIP2, GLI1, HSPA9, CDH6, SLITRK4, SPRY4, ETV4, ATF3, RSKR, IL7R, GLCCI1, FEM1C, MAP2K6, JUP, KLF4, FRMD4B, FZD2, BIRC3, TNFRSF10A, KCNMB2, PLAGL1, IL32, RASL11B, ASB9, HSPA6, SYT11, TMEM86A, GLS, IL12RB2, ARID5B, ZBTB21, SFRP4, DYNLL1, NPR3, TRIM25, PDGFRB, IL1A, ZNF584, LRRK1, CROT, KBTBD8, SLC7A11, KLHL31, MFF, FOXQ1, MLXIP, ANKRD45, WNT2B, DIRAS3, CHSY1, TLR1, LRRK2, HMCN1, FAXDC2, IL1RAP, AR, MSX1, HBEGF, SRGAP1, SOWAHC, IQGAP2, TIGD2, KDR, MEIS1, CXCL3, TBX3, TGFA, DOCK4, ARL9, MAPK7, SPHK1, SLC7A5, ACKR3, OSMR, DNAJC22, HLF, MAP3K5, GOLGA8A, HEY1, STAT1, SH3PXD2A, FOSL1, CLDN1, NUAK2, DKK1, LDLR, DOK5, ARHGEF3, ZNF491, DUSP6, ZNF233, MAP3K9, LZTS3, CCL2, FOXS1, MEF2C, SESN3, HSPA5, CBL, PBX3, CAPS, DDIT3, IGFBP5, SAMD4A, PLPP3, IFIT3, KCNMB4, GDF15, PIP5K1B, GRM1, ADAMTS1, PACSIN1, MAN1A1, ALDH1A2, PHEX, DUSP4, H3C13, NR6A1, PCDHB15, SHC3, SCTR, ISG15, FGF18, IRAK2, ASB14, CYP1A1, NIM1K, ZNF26, NAMPT, PCDH17, SPRY2, GJA1, PCMTD2, CRISPLD1, SPRY1, HSPA4L, FOSB, SMAD6, TESK2, VEGFA, PRKCE, ABCA1, STAT5A, DIO2, TGFB3, NUP58, DYRK3, GTPBP2, FAT4, PDK4, ENPP2, PCDHB2, ZFP92, HSP90AA1, ACACB, LRRC1, RASD2, ARL4D, CXXC5, ANK3, ARRDC3, CXCL8, DSC1, NR2F1, CACNA1D
